Gene lists read by software from the paper's tables and supplementary files (Rummagene). Names were converted to human gene symbols, whatever the organism studied; row order is not kept.

Genes (36): NT5C3A, ADCY3, ADA, GART, ADSS2, PDE7A, NME1, AMPD2, DCK, UCK2, UCKL1, PAICS, NPR1, ENTPD2, RRM2, HKDC1, IMPDH1, HK2, PDE3A, ACADM, GMPS, HPRT1, PPAT, RRM1, PDE2A, PDE3B, NUDT5, ATIC, ADCY5, TYMP, PDE7B, DGUOK, PDE5A, PKM, APRT, TXN
Column: 12943_2025_2482_MOESM3_ESM.xlsx-Association_with_TIICs-Unnamed_1

Paper: PMC12522462
